Source: Rummagene, which extracts columns of genes from supplementary tables. Genes are given as human symbols even where the study used another organism, and not in the table's order.

Genes (10): CYSLTR2, HRAS, HSP90AA1, KEAP1, NFE2L2, PDGFRA, PDGFRB, PIK3R1, PTK2B, TLR4
Column: CMC-32-38-8664_SD1.pdf-3-Gene_Abbreviation

Paper: PMC12645109
